Paper: PMC10917347
Source: Rummagene, which extracts columns of genes from supplementary tables. Genes are given as human symbols even where the study used another organism, and not in the table's order.

Column: sciadv.adj6380_sm.pdf-1-Unnamed_0
Genes (6): AICDA IL6 MYD88 NFKB1 TLR4 TLR7
